Source: Rummagene, which extracts columns of genes from supplementary tables. Genes are given as human symbols even where the study used another organism, and not in the table's order.

Genes (5): C3, C4A, C5, C6, C7
Column: 2432-261X-9-3-0313.nxml-Table_2-Level

Paper: PMC12151281
